Gene lists read by software from the paper's tables and supplementary files (Rummagene). Names were converted to human gene symbols, whatever the organism studied; row order is not kept.

Genes (195): AK2 ANP32E ASF1A ASF1B ATAD2 AURKA AURKB BARD1 BIRC5 BRCA1 BRCA2 BRMS1L BUB1B CBX5 CCNB2 CCNE1 CCP110 CDC20 CDC25A CDC25B CDCA3 CDCA8 CDK1 CDK4 CDKN1A CDKN1B CDKN2A CDKN2C CDKN3 CENPE CENPM CHEK1 CHEK2 CIT CKS1B CKS2 CSE1L CTCF DCK DCLRE1B DCTPP1 DDX39A DEK DEPDC1 DIAPH3 DLGAP5 DNMT1 DONSON DSCC1 DUT E2F8 EED EIF2S1 ESPL1 EXOSC8 EZH2 FASTKD4 GINS1 GINS3 GINS4 GSPT1 H2AX H2AZ1 HELLS HMGA1 HMGB2 HMGB3 HMMR HNRNPD HUS1 ILF3 ING3 IPO7 KIF18B KIF22 KIF2C KIF4A KPNA2 LBR LIG1 LMNB1 LUC7L3 LYAR MAD2L1 MCM2 MCM3 MCM4 MCM5 MCM6 MCM7 MELK MKI67 MLH1 MMS22L MSH2 MTHFD2 MXD3 MYBL2 MYC NAA38 NAP1L1 NASP NBN NCAPD2 NME1 NOLC1 NOP56 NUDT21 NUP107 NUP153 NUP205 ORC2 ORC6 PA2G4 PAICS PAN2 PCNA PDS5B PHF5A PLK1 PLK4 PMS2 PNN POLA2 POLD1 POLD2 POLD3 POLE POLE4 POP7 PPM1D PPP1R8 PRDX4 PRIM2 PRKDC PRPS1 PSIP1 PSMC3IP PTTG1 RACGAP1 RAD1 RAD21 RAD50 RAD51AP1 RAD51C RAN RANBP1 RBBP7 RFC1 RFC2 RFC3 RNASEH2A RPA1 RPA2 RPA3 SHMT1 SLBP SMC1A SMC3 SMC4 SMC6 SNRPB SPAG5 SPC24 SPC25 SRSF1 SRSF2 SSRP1 STAG1 STMN1 SUV39H1 SYNCRIP TACC3 TCF19 TFRC TIMELESS TIPIN TK1 TMPO TOP2A TP53 TRA2B TRIP13 TUBB TUBG1 UBE2S UBE2T UBR7 UNG USP1 WDR90 WEE1 XPO1 XRCC6 ZW10
Column: pnas.2007991117.sd03.xlsx-HALLMARK_E2F_TARGETS-PROBE

Genes (90): ASF1B AURKA BRCA1 BUB1 BUB1B CBX2 CCNA2 CCNB1 CCNE1 CCNF CDC20 CDC6 CDC7 CDCA3 CDCA5 CENPF CENPH CENPK CENPQ CHAF1B DCK DEPDC1 DLGAP5 DNA2 E2F3 ERCC6L EZH2 FAM111A FBXO45 FEN1 FIGNL1 GP1BA H2AC7 H2AX HLX HMGB2 HMMR IGF2BP1 INCENP IQGAP3 KIF11 KIF20A KIF2C LMNB1 MAPK8 MCM3 MED1 MELK MKI67 MYB NASP NCAPD2 NCAPG NCAPG2 NCAPH NR1D1 NUF2 NUP50 NUSAP1 PBK PLK1 PRC1 PRIM1 PSIP1 PSORS1C2 RACGAP1 RAD51 RAD51AP1 RAD54L RBBP8 RBL1 RPL12 RPL3 RPRD1B SHCBP1 SKP2 SMC2 SPC25 SRSF7 SYCE2 TACC3 TAF1D TAL2 TK1 TOP2A TPX2 TYMS UBE2C UBE2T USP1
Column: pnas.2007991117.sd03.xlsx-KONG_E2F3_TARGETS-PROBE

Genes (219): ADAMTS2 AGFG2 AK2 ANKHD1 ANKHD1-EIF4EBP3 ANP32A ANP32E AP4M1 ARF3 ARHGAP36 ARHGAP6 ARHGEF17 ARID4A ASXL2 ATAD2 ATE1 ATP6V1D AUTS2 BMP7 BRMS1L BTBD10 CACNA1G CAND1 CASP8AP2 CBX5 CCNT2 CDC25A CDC45 CDC6 CDCA7 CDKN1A CENPB CNBP CPSF7 CSRNP1 CSRP3 CTCF CTDSP1 CTDSPL2 DAXX DCK DCLRE1A DCTPP1 DDB2 DDX17 DIO3 DLL4 DLST DMC1 DMD DNAJC11 DNAJC9 DNMT1 DPYSL2 E2F1 E2F3 E2F7 E2F8 EGLN2 EIF2S1 EIF4G2 EIF5A EPHB1 EZH2 FAM120C FANCG FBXL20 FBXO5 FHIP1B FKBP5 FMO4 FUS GABPB2 GAPDH GLRA3 GMNN GPAT2 GRIA4 H1-3 H2AZ1 HMGN2 HNRNPA0 HNRNPA1 HNRNPD ID3 IER5L ING3 INTS7 IPO7 JPH1 KCND2 KCTD15 KLF5 KLHDC3 KNTC1 LGALS1 LIG1 LRRC56 LUC7L2 MAT2A MAZ MCM2 MCM3 MCM4 MCM6 MCM7 MCMBP MECOM MELK MRPL18 MTF2 MXD3 MYC NASP NHLRC2 NIPBL NR3C2 NR4A2 NR6A1 NRGN NUP153 NUTF2 ODAD3 ORC1 OSBPL7 OVOL2 PAN2 PAQR4 PCSK1 PCSK4 PCYT2 PDS5A PDS5B PIM1 PKMYT1 PLAGL1 PLK4 POLA1 POLA2 POLD1 PPM1D PPM1J PPP1R9B PPRC1 PRIM1 PRKCSH PRKDC PRPF38A PRPS1 PRRT2 PTMA PUF60 RAB11B RAD51 RANBP1 RBBP4 RBL1 RCOR2 REPS2 RET RFC1 RHCE RHD RIBC1 RMI2 RNF121 RNF167 RPA2 RPL28 RPS20 RPS6KA5 RSRC2 SALL1 SASS6 SDHAF2 SEMA5A SERBP1 SEZ6 SIK2 SLBP SLC16A2 SLC25A11 SMAD6 SMC1A SMC2 SMC3 SMG1 SRSF1 SRSF2 STAG1 STAG2 STMN1 STT3B SUGP1 SUV39H1 TBX3 TCP1 TEX9 TIAM1 TIPIN TLE3 TOP1 TOPBP1 TREX2 TRMT2A TSLIG1 UNG USP49 UXT VAMP3 YPEL5 YTHDC1 ZCCHC8 ZDHHC17 ZMYM2 ZNF362 ZNF367 ZNF565 ZNF687
Column: pnas.2007991117.sd03.xlsx-E2F_03-PROBE

Genes (200): ABCF2 ADAMTS2 ANKHD1 ANKHD1-EIF4EBP3 AP1S2 AP4M1 ARHGAP11A ARHGAP6 ARID4A ASCL1 ATAD2 ATE1 ATRX ATXN7L2 BAG6 CACNA1G CASP8AP2 CBX5 CDC20B CDC25A CDC45 CDC6 CDCA7 CDK1 CLTA CNOT3 CPNE5 CTCF CTDSP1 CTDSPL2 CTNND2 DCK DCTPP1 DDB2 DDX17 DLST DMD DNAJC11 DNAJC5G DNMT1 DOLK DPYSL2 E2F1 E2F3 E2F7 E2F8 EIF1AX EPHB1 EPHB2 EZH2 FAM120C FBXO5 FLI1 FMO4 FOXO3 GAPDH GCH1 GEN1 GMNN GPAT2 GPN3 GRIK2 H1-3 H2AZ1 H2BC12 HMGN2 HNRNPA1 HNRNPD HS6ST3 ID3 IER5L IMPDH2 ING3 INTS7 IPO7 JPH1 KBTBD7 KCND2 KIAA1143 KIF15 KLF4 KLF5 KPNB1 LASP1 LHX5 LIG1 MAT2A MAZ MCM2 MCM3 MCM4 MCM6 MCM7 MCM8 MDGA1 MEIS1 MEIS2 MRPL18 MXD3 NASP NDUFA11 NFATC2IP NIPBL NPR3 NRP2 NUCLEOLIN NUP153 OLFML3 ONECUT1 ORC1 OVOL2 PAPOLG PAQR4 PCNA PCSK1 PCSK4 PCYT2 PDS5A PDS5B PELP1 PHF12 PHF13 PIAS1 PIM1 PKMYT1 PLK4 POLA1 POLA2 POLE2 PPME1 PPP1CC PPP1R8 PRKDC PRPF38A PRPS1 PRRC2C RAB11B RAD51 RANBP1 RBBP4 RBBP7 RBPJ RFC1 RHCE RHD RIBC1 RTF1 SALL1 SASS6 SEMA5A SERBP1 SEZ6 SHMT1 SIK2 SIX5 SLC25A14 SLC25A3 SLC38A1 SLC6A4 SMAD6 SMC1A SMC3 SMC6 SMG1 SNPH SPTSSB SREK1 SRSF1 SRSF2 SSBP3 STAG2 STK35 STMN1 STT3B SYT11 TBX3 TBX6 TCP1 TFRC TIPIN TOPBP1 TREX2 TRIM47 TRMT2A TRMT6 TSLIG1 UNG USP1 USP49 UXT WEE1 YTHDC1 ZBTB25 ZCCHC8 ZMYM2 ZNF362 ZNF367 ZNF565 ZNF653 ZNF827
Column: pnas.2007991117.sd03.xlsx-E2F_Q3-PROBE

Genes (209): ACBD6 ACO2 ADAMTS2 AK2 ALDH6A1 AP1S1 AP4M1 APH1A APPL1 ARHGAP11A ARHGAP6 ARID4A ASXL2 ATAD2 ATAD5 ATE1 ATF5 BRME1 BRMS1L CACNA1G CAND1 CASP8AP2 CBX3 CCNT1 CDC25A CDC5L CDC6 CDCA7 CDK1 CDT1 CLSPN CORT CTCF CTDSPL2 CTNND2 DCK DCTPP1 DMD DNAJC5G DNAJC9 DNMT1 E2F1 E2F3 E2F7 E2F8 EED EFNA5 EHBP1 EPHB1 EZH2 FANCC FANCD2 FANCG FBXO5 FHOD1 FIZ1 FKBP5 FLI1 FMO4 GAPDH GEN1 GINS3 GMNN GPN3 GPRC5B GRIA4 GSPT1 H2AZ1 H2AZ2 H2BC12 HCN3 HIRA HMGA1 HMGXB4 HNRNPA2B1 HNRNPD HNRNPR HNRNPUL1 HOXC10 HS6ST3 ID3 IER5L IL4I1 ILF3 ING3 IPO7 KBTBD6 KBTBD7 KIAA0825 KLF5 KPNB1 LUC7L3 MAP3K7 MAZ MCM2 MCM3 MCM4 MCM6 MCM7 MCM8 MCMBP MEPCE MRPL40 MSH2 MSH5 MTF2 MXD3 MYC MYH10 NASP NELL2 NFATC2IP NIPBL NOLC1 NRK NUCLEOLIN NUFIP2 NUP62 ORC1 PAN2 PAQR4 PAX6 PBRM1 PCNA PCSK1 PHC1 PHF13 PHF5A PIM1 PKMYT1 POLA1 POLD1 POLD3 POLE2 POLE4 POLR1G POLR2A PPM1D PRKDC PRP4K PRPF38A PRPS1 PRPS2 RANBP1 RASAL2 RAVER1 RBBP4 RBL1 RIBC1 RMI2 RPS20 RPS6KA5 SALL1 SASS6 SERBP1 SLC25A3 SLC9A5 SLC9A7 SLCO3A1 SMAD6 SMC1A SMC3 SMC6 SNRPD1 SOAT1 SP3 SPTB SREK1 SRSF1 SRSF7 SSBP3 STAG1 STAG2 STK35 STMN1 STT3B SUMO1 SUV39H1 SYNCRIP SYNGR4 TBX6 TFAP4 THAP8 TMEM108 TMEM143 TMPO TOPBP1 TRA2B TRMT2A TRMT6 TSLIG1 TYRO3 UBR7 UGGT1 UNG USP37 VCAN WDR62 YBX2 YTHDC1 ZBTB4 ZCCHC8 ZCWPW1 ZNF362 ZNF367 ZNF524 ZNF565 ZNF644 ZNF687
Column: pnas.2007991117.sd03.xlsx-E2F1_Q6-PROBE

Genes (212): ABCF2 ACBD6 ADAMTS2 AGFG2 ANKHD1 ANKHD1-EIF4EBP3 ANP32E AP1S2 AP4M1 ARHGAP11A ARHGAP36 ARID4A ASXL2 ATAD2 ATE1 BMP7 BRMS1L CASP2 CASP8AP2 CBX5 CDC20B CDC25A CDC45 CDC6 CDCA7 CITED2 CNBP CSRNP1 CTCF CTDSPL2 CTNND2 DAXX DCK DCLRE1A DCTPP1 DDB2 DDX17 DIO3 DLST DMD DMRT1 DNAJC11 DNAJC5G DNMT1 DOLK DPYSL2 E2F1 E2F3 E2F7 E2F8 EIF3K EIF5A EPHB1 EPHB2 ERF ETV4 EZH2 FAM120C FANCC FANCG FBXL20 FBXO5 FBXO9 FHIP1B FMO4 GAPDH GATA3 GEN1 GINS3 GLRA3 GMNN GPAT2 GPN3 GPRC5B GPS2 H1-3 H2AZ1 HMGA1 HMGN2 HNRNPA1 HNRNPD HOXA9 HOXC10 ID3 IER5L IMPDH2 INTS7 IPO11 IPO7 JPH1 KCND2 KDM3A KLF5 KNTC1 KPNB1 LUC7L2 MAP3K13 MAP4K1 MAT2A MAZ MCM2 MCM3 MCM4 MCM6 MCM7 MEIS2 MELK MTF2 MXD3 MYC NASP NCOA6 NDUFA11 NEGR1 NHLRC2 NIPBL NR3C2 NRP2 NUCLEOLIN NUTF2 ORC1 OSBPL7 OVOL2 PAN2 PAQR4 PATZ1 PCDH7 PCNA PCSK4 PCYT2 PDS5B PIK3R3 PIK3R4 PKMYT1 PLK4 POLA1 POLA2 POLE2 POLE4 PPM1D PPP1R8 PPP1R9B PPRC1 PRIM1 PRKDC PRPF38A PTMA RAB11B RAD51 RANBP1 RBBP4 RBPJ RCOR2 RELT RFC1 RIBC1 RNF121 RPS19 RPS6KA5 RSRC2 SALL1 SASS6 SEMA5A SERBP1 SFMBT1 SIK2 SLBP SLC16A2 SLC38A1 SLC6A4 SMC1A SMC2 SMC3 SMC6 SMG1 SREK1 SRSF1 SRSF2 SSU72 STAG1 STAG2 STMN1 STT3B STX5 SUV39H1 SYT11 TBX3 THAP8 TIAM1 TIPIN TNPO2 TOP1 TOPBP1 TRMT2A TSLIG1 UCHL1 UNG USP2 USP49 UXT WDR62 WEE1 YBX2 YWHAQ ZCCHC8 ZDHHC17 ZMYM2 ZNF362 ZNF367 ZNF565 ZNF687 ZNF827
Column: pnas.2007991117.sd03.xlsx-E2F_Q4_01-PROBE

Genes (15): ATAD2 CDC6 DCTPP1 DNMT1 E2F8 MCM2 MCM3 MCM4 MCM6 MCM7 NASP PRKDC RANBP1 SMC1A SMC3
Column: pnas.2007991117.sd03.xlsx-Common_Targets-HALLMARK_E2F_and_E2F_03_and_E2F_Q3_and_E2F_Q6_and_E2F_Q4_01

Paper: PMC7777191
